Paper: PMC3699623
Source: Rummagene, which extracts columns of genes from supplementary tables. Genes are given as human symbols even where the study used another organism, and not in the table's order.

Column: pone.0067548.pdf-1-Unnamed_2
Genes (6): TTR, GC, HP, HBB, APOA1, SERPINA1
